Gene lists read by software from the paper's tables and supplementary files (Rummagene). Names were converted to human gene symbols, whatever the organism studied; row order is not kept.

Genes (26): SMAD3, SMAD2, GDF3, BMPR1A, THBS1, LEFTY2, TGFBI, CDKN2B, CRIPTO, BMP7, THBS2, ACVR1, LEFTY1, FST, TGFB2, TGFB1, BMP6, INHBE, BMP1, THBS3, BMP4, INHBA, TGFB3, NODAL, ID2, GREM1
Column: 1471-213X-7-46-S6.xls-Table_S2-Unnamed_1
Caption: sets of genes differentially expressed in the OCT4 and SOX2 knock-downs to known pathways [**6**]  Additional file 6TGFβ pathway genes differentially expressed in the OCT4 and SOX2 knock-downs. INHBA, and NODAL were included because of their roles in sustaining the undifferenitated growth of hES cells, although their expression did not change significantly (n.s.) or was below detectable levels (n.expr.). The probe for TGFB1 was found to be falsely designed (n/a)  Click here for file

Genes (30): COL2A1, PAX6, TBXT, CSH1, ACTA2, CDX2, OLIG2, SOX1, FGF5, HNF4A, MYOD1, HOXB1, GCK, LHX5, ACTC1, NOG, FGF8, HAND1, AFP, CD34, GATA6, BMP4, ONECUT1, OTX1, RUNX1, KRT7, COL1A1, GATA4, MSX1, NEUROD1
Column: 1471-213X-7-46.nxml--Lineage
Caption: Clearly, the large numbers of differentially expressed genes following OCT4, NANOG, and SOX**2**  Examples of differentially expressed genesSymboldown-regulated genesDPPA4ERBB2FEZ1FLJ10884FOXO1AGDF3HESX1H2AFXHIST1H2BEHIST1H2BGHIST1H2BHHIST1H2BJHIST1H3DHIST1H3FHIST1H3JHIST2H2ACHIST2H2BEHIST2H3CHIST2H4HIST3H2ANANOGPOU5F1PRDM14SMARCA3STAT3TDGF1TERF1TRIM22ZIC2ZIC3ZNF206AASSDNMT3BDPPA3KLF4LIN28MYST2SOX13SOX8THY1UTF1ZNF589up-regulated genesBMP7LEFTAHAND1HDAC9JUNKRT18MEIS2ATBF1DLX1DLX2ISL1LHX1LHX2LHX5PHTF2ZFHX1BDLX3IRX3IRX4MSX1MSX2PKNOX2PRRX2ZHX1

Genes (63): IRX3, UTF1, FOXO1, PRRX2, DLX1, POU5F1, PKNOX2, STAT3, NANOG, DPPA3, H2BC9, AASS, ERBB2, IRX4, H3C12, KLF4, ZNF589, DLX2, CRIPTO, TRIM22, JUN, LIN28A, DNMT3B, DPPA4, H3C7, LHX1, ZHX1, KAT7, MSX1, H2AC25, ZIC2, HESX1, PHTF2, HDAC9, KRT18, FEZ1, BMP7, LHX2, ISL1, SOX13, ZEB2, HAND1, ZIC3, ZSCAN10, H3C14, DLX3, HLTF, LEFTY2, PRDM14, ZFHX3, MSX2, H2BC21, SOX8, H2AX, H4C14, GDF3, TERF1, H2BC11, MEIS2, THY1, H2AC20, LHX5, H3C4
Column: 1471-213X-7-46.nxml--Unnamed_0

Genes (23): ACTB, KLF4, FOS, GAPDH, SOX2, GDF3, BMP4, OTX2, ZSCAN10, CRIPTO, SOX8, FGF19, KRT7, POU5F1, ZIC3, PRDM14, NANOG, LEFTY2, DPPA4, DNMT3B, ZNF589, CDX2, SALL2
Column: 1471-213X-7-46-S7.xls-Table_S3-Table_S3
Caption: esiRNA was essentially produced as described elsewhere [**7**]  Additional file 7Primers for esiRNA production and real-time RT-PCR  Click here for file

Paper: PMC1885259
